Gene lists read by software from the paper's tables and supplementary files (Rummagene). Names were converted to human gene symbols, whatever the organism studied; row order is not kept.

Genes (242): SLC12A3, CKS1B, SLC2A2, SLC17A1, APOE, TFPI, ECE1, MTHFD2, CARM1, HLA-A, AGTR2, AVP, IFNLR1, ARHGAP9, ADM, ITGA8, EDNRB, MOB1A, RAN, FABP3, SLC20A1, FNDC5, SCAP, PLA2G7, HLA-DOA, THBS4, EDN1, CYBA, PLG, HTRA2, TNFSF4, SLC25A32, TNFRSF1A, VCAM1, SLC4A3, HTRA3, CLCN6, IL1A, LTA, CLEC11A, TMCO4, ADRB1, ADRB2, CFH, SLC19A3, MMP3, GAMT, KCNK5, LEP, CRP, F7, LIPC, SERPINE1, ATP6V1B1, DEK, ROS1, PON1, PPBP, USP24, DCAF13, SHC1, APOA4, EPHX2, HSPD1, TNF, HTRA1, VEGFA, NOS3, GCG, CAPN3, COL16A1, ADRA2B, AUP1, ASIC4, CLIC1, IL13, LTA4H, F13A1, SLC8A1, LPA, PLCB2, ACE, IFNAR2, CCL5, PF4, SELP, ITGB3, SOD3, PAPPA, ALOX12, SLC17A3, COL19A1, GPR35, SAA1, ALMS1, MMP9, MPO, KCNE4, GPC6, GJA4, NPPB, ABCA6, ALDH5A1, HGF, IL17A, SCN7A, NPPA, PCSK9, STAT1, HTR6, PROCR, NMUR1, APOC3, IL10, LRP2, KCNK16, GATA2, CCR3, DDIT3, F2, CAPN10, IL22RA1, IL9, F10, RETN, VAMP8, OPRM1, PRL, TM2D2, HAL, FGB, FABP2, KCNK17, GNB3, SERPINC1, PON2, MTR, CYP11B2, PIK3R1, LPL, CCL2, HTR1B, SLC17A4, DCTN1, SLC22A3, USF1, GPR55, KCNJ11, PLEKHA2, TGFB3, F5, PTAFR, HSPB1, IL15RA, APOA5, ADD1, KCNJ13, ADPRS, S100PBP, CETP, GLS, GABBR1, THBD, IFNGR2, PLIN1, ADD2, RHAG, AGTR1, NPPC, MMP1, ZPR1, HTR2B, TDP2, APOB, STAMBP, SLC9A2, ICAM1, GHRL, TLR4, KITLG, SLC17A2, SELE, AGT, PDIA3, NOS2, F13B, PDE4D, GABRA3, COL8A2, DQX1, TNFRSF1B, PRKAR2B, IL18, IL1B, INO80B, PSMA6, MRS2, HTRA4, IL6, HNRNPUL1, DNMT1, VAMP5, PTGS1, NECAP1, LDLRAP1, PLA2G2E, SYN1, HFE, BDKRB2, IL4, LDLR, F3, ADIPOQ, TAS2R50, NUP153, GP1BA, ONECUT1, ABCA1, ALOX5AP, PLAUR, AGTRAP, TEX12, AGER, F12, C3AR1, MMP2, CX3CR1, TDRD6, SCNN1A, VWF, ACE2, SLC4A5, SPP1, MTHFR, SLC25A11, IFNGR1, CYP11B1, IRS1, SRF, EDNRA, LPCAT2, TNFSF10
Column: 1755-8794-2-16-S1.xls-Sup_Table_1_v3_raw-Unnamed_3
Caption: data validity checks. After removal of SNPs that were monomorphic in the study sample, **1**  Additional File 1Summary of Genotyped SNPs in the GENOA-GMBI Study. This table provides information about the SNPs genotyped in this study, including chromosomal location, nearest gene, genotyping call rate, and Hardy-Weinberg p-value  Click here for file

Paper: PMC2679055
